Paper: PMC4592077
Gene lists read by software from the paper's tables and supplementary files (Rummagene). Names were converted to human gene symbols, whatever the organism studied; row order is not kept.

Column: ejhg2014281a.nxml--Gene
Caption: in the independent validation cohort, 7 out of the 20 genes were significant (see **Table 2**)  Fluidigm RT-qPCR technical and biological validation results of DeepSAGE genesGeneCYSTM1PROK2AQP9ZNF238ANXA3RNF135LMO2ARL4CTMEM109CEBPAMACF1PTPN4MARC1H2AFYHYAL2NOL3MDN1NT5DC2RGS14TAF15
Genes (20): ADGRG1, ARL4C, CD3G, CYSTM1, HYAL2, KLRD1, LMO2, MACF1, MDN1, MTARC1, NCF4, NMT2, NT5DC2, PRF1, PROK2, PTPN4, RNF135, RPN1, TMEM109, VCAN

Column: ejhg2014281a.nxml--Unnamed_0
Genes (20): ANXA3, AQP9, ARL4C, CEBPA, CYSTM1, HYAL2, LMO2, MACF1, MACROH2A1, MDN1, MTARC1, NOL3, NT5DC2, PROK2, PTPN4, RGS14, RNF135, TAF15, TMEM109, ZBTB18

Column: ejhg2014281x6.xlsx-TFC_Stage-Ensembl_gene_id
Caption: Click here for additional data file
Genes (92): ACAA2, AGTRAP, ALPK3, ARAP2, ARHGAP27, ARL4C, BCKDK, C12orf75, C19orf38, CD3G, CD82, CDC42EP1, CFAP92, CLEC3B, CYB5R1, CYSTM1, DEF8, DES, EOMES, F2R, FAM3D, FPR1, FRAT2, FUT7, GATA6, GLT1D1, GRAMD1A, HNRNPA3, HNRNPR, HYAL2, IQCE, KLRD1, KLRG1, LMO2, MACF1, MAF, MAP2K3, MFSD6, MKNK1, MTMR2, MTRR, MTX1, MYCBP2, NAPB, NCF4, NOL3, NPC1, NR6A1, NT5DC2, NT5DC4, PALB2, PISD, PITPNA, PLB1, PLIN5, POLR1F, PRF1, PROK2, PTCH1, PTPN4, PWP1, PYGM, R3HDM4, RAPGEFL1, RFX2, RGS14, RNASEK, RNF135, RPN1, RRM1, S100A11, SFMBT2, SH3BP2, SIK1, SLC30A4, SLC48A1, SLC68A1, SOCS3, SQLE, ST3GAL2, TFDP2, TGFBR3, TLR2, TLR6, TMEM109, TRIM25, TTC38, UBALD2, UQCRHL, WNT5A, ZNF585A, ZNHIT6

Column: ejhg2014281x6.xlsx-TFC_Stage-HGNC_symbol
Caption: Click here for additional data file
Genes (91): ACAA2, AGTRAP, ALPK3, ARAP2, ARHGAP27, ARL4C, BCKDK, C12orf75, C19orf38, CD3G, CD82, CDC42EP1, CFAP92, CLEC3B, CYB5R1, CYSTM1, DEF8, DES, EOMES, F2R, FAM3D, FPR1, FRAT2, FUT7, GATA6, GLT1D1, GRAMD1A, HNRNPA3, HNRNPR, HYAL2, IQCE, KLRD1, KLRG1, LMO2, MACF1, MAF, MAP2K3, MFSD6, MKNK1, MTMR2, MTRR, MTX1, MYCBP2, NAPB, NCF4, NOL3, NPC1, NR6A1, NT5DC2, NT5DC4, PALB2, PISD, PITPNA, PLB1, PLIN5, POLR1F, PRF1, PROK2, PTCH1, PTPN4, PWP1, PYGM, R3HDM4, RAPGEFL1, RFX2, RGS14, RNASEK, RNF135, RPN1, RRM1, S100A11, SFMBT2, SH3BP2, SIK1, SLC30A4, SLC48A1, SLC68A1, SOCS3, SQLE, ST3GAL2, TFDP2, TGFBR3, TLR2, TLR6, TMEM109, TRIM25, TTC38, UBALD2, WNT5A, ZNF585A, ZNHIT6

Column: ejhg2014281x5.xlsx-TMS-Ensembl_gene_id
Caption: Click here for additional data file
Genes (148): AAR2, ABCD4, ACAD9, ACER3, ADGRG1, AGK, AGTRAP, AHNAK, ANXA3, AQP9, ARAP2, ARHGAP27, ARL4C, B3GNT8, BAZ1B, BOLA1, C19orf38, C2orf42, CCR2, CD3G, CDC42EP1, CEBPA, CEP19, CEP72, CHD6, CKAP5, CLEC3B, CLK3, CX3CR1, CYSTM1, CYTIP, DEPDC7, DES, DHRSX, DNAAF5, DZIP1L, F12, FAM89B, FANCI, FASLG, FMO4, FPR1, FRAT2, FYN, GLT1D1, GNPNAT1, GNPTAB, GPI, GRAMD1A, HEATR5B, HENMT1, HIPK3, HIVEP3, HSDL2, HSF2, HYAL2, IFNGR2, KCTD10, KLRD1, KLRG1, LAPTM5, LILRB5, LMO2, MACF1, MACROH2A1, MAGED1, MAP2K3, MCM3, MDN1, MTARC1, MTOR, MTRR, NCF2, NCF4, NFATC2, NIBAN1, NMT2, NOL3, NR6A1, NT5DC2, NT5DC4, OLIG1, PAN2, PISD, PLIN5, PPFIA1, PPP2R5A, PRF1, PROK2, PRSS23, PTCH1, PTPN4, PYGM, QPCT, R3HDM4, RAPGEFL1, RASA3, RGS14, RHOB, RIOK1, RNASEK, RNF10, RNF135, RPN1, RTN4, S100A11, S100A9, S1PR5, SART3, SBK1, SDHA, SFMBT2, SIK1, SLC25A22, SLC25A33, SLC2A9, SLC52A2, SOCS3, SPACA3, ST3GAL2, ST3GAL4, ST3GAL6, STARD9, SUN2, TBX21, TEAD3, TFDP2, TLR2, TLR6, TLR8, TMEM109, TMEM165, TP53I3, TRIM25, TSPO2, TTC38, UBALD2, UBAP2L, UBE2R2, UQCRHL, VCAN, WNT5A, ZBED11, ZBTB18, ZNF320, ZNF438, ZNF562, ZNHIT6

Column: ejhg2014281x5.xlsx-TMS-HGNC_symbol
Caption: Click here for additional data file
Genes (148): AAR2, ABCD4, ACAD9, ACER3, ADGRG1, AGK, AGTRAP, AHNAK, ANXA3, AQP9, ARAP2, ARHGAP27, ARL4C, B3GNT8, BAZ1B, BOLA1, C19orf38, C2orf42, CCR2, CD3G, CDC42EP1, CEBPA, CEP19, CEP72, CHD6, CKAP5, CLEC3B, CLK3, CX3CR1, CYSTM1, CYTIP, DEPDC7, DES, DHRSX, DNAAF5, DZIP1L, F12, FAM89B, FANCI, FASLG, FMO4, FPR1, FRAT2, FYN, GLT1D1, GNPNAT1, GNPTAB, GPI, GRAMD1A, HEATR5B, HENMT1, HIPK3, HIVEP3, HSDL2, HSF2, HYAL2, IFNGR2, KCTD10, KLRD1, KLRG1, LAPTM5, LILRB5, LMO2, MACF1, MACROH2A1, MAGED1, MAP2K3, MCM3, MDN1, MTOR, MTRR, NCF2, NCF4, NFATC2, NIBAN1, NMT2, NOL3, NR6A1, NT5DC2, NT5DC4, OLIG1, OTUD7B, PAN2, PISD, PLIN5, PPFIA1, PPP2R5A, PRF1, PROK2, PRSS23, PTCH1, PTPN4, PYGM, QPCT, R3HDM4, RAPGEFL1, RASA3, RGS14, RHOB, RIOK1, RNASEK, RNF10, RNF135, RPN1, RTN4, S100A11, S100A9, S1PR5, SART3, SBK1, SDHA, SFMBT2, SIK1, SLC25A22, SLC25A33, SLC2A9, SLC52A2, SOCS3, SPACA3, ST3GAL2, ST3GAL4, ST3GAL6, STARD9, SUN2, TAF15, TBX21, TEAD3, TFDP2, TLR2, TLR6, TLR8, TMEM109, TMEM165, TP53I3, TRIM25, TSPO2, TTC38, UBALD2, UBAP2L, UBE2R2, VCAN, WNT5A, ZBED11, ZBTB18, ZNF320, ZNF438, ZNF562, ZNHIT6
